Paper: PMC5458280
Source: Rummagene, which extracts columns of genes from supplementary tables. Genes are given as human symbols even where the study used another organism, and not in the table's order.

Column: oncotarget-08-32228-s001.xlsx-Supplementary_Data_S1-Data_S1_A_set_of_205_human_genes_interacting_with_carboplatin
Caption: base [19] and efficiently identified a set of 205 human genes interacting with carboplatin (**Supplementary Data S1**)
Genes (203): MTHFR, XPC, DPYD, UGT1A1, CDKN1A, ALDH3A1, MAP3K1, LOC102724428, CITED2, GSTT1, KITLG, CYP3A4, ERCC6, PARP1, MAPK6, RBM17, CYP1A2, SLC31A2, RB1, HSPA5, NFATC4, RELA, ABCB4, ARFGEF1, CCNG2, MSH2, H2AX, MMP8, BRCA1, KLK3, MT1A, TFAP2A, SLC19A1, MUC16, GAP43, CASP7, CSF3, TP53, PCNA, AKR1B1, EPCAM, GCLC, SLC22A2, GGH, ERCC1, TNF, MCL1, ATOX1, VIM, MPO, BCL2L1, PIK3CB, USP1, CCN1, RRM1, ABCB1, PLA2G2A, NF1, BCL2L12, SOD2, MAPK14, XPA, HMOX1, MLH1, IL6R, MT2A, FGF2, IL6, CYP2C8, BLMH, RAB10, SIK1, FASLG, MYC, AKR1C1, PAWR, PDCD1LG2, ATP7B, PECAM1, FSHB, PLK1, HBB, PIK3CA, AKR1C2, BIRC5, STAT6, KAT2A, DDIT3, HMGB1, PTGS2, ALDH1A1, MAP3K12, MGMT, COL18A1, PMAIP1, BCL2, MDM2, CD80, CEACAM5, ALB, CD44, GRP, PTPN13, RARS1, MAPK8, HMGB2, CASP2, ABCC2, AKT1, UGT1A6, DCN, ABCC1, NRAS, FAS, JUN, CD274, ZFP36L1, ERCC2, CLU, IGF2R, ATP1A1, TYMS, CGA, ALAS2, HIF1A, BIRC2, NFE2L2, GCLM, IL11, TOP2A, ABCC3, CXCL8, CASP3, CST3, AFP, POLK, HSD17B4, XIAP, SLC22A1, CDC25B, CYP3A5, PDIA6, ABL1, SDHB, GGT1, VDR, EPO, STK39, SRPK1, ABCG2, NQO1, CDC42, MSH3, NBAS, IL3, PSMB2, MSH6, CSF2, APRT, GSTP1, SLC28A1, ATP7A, HSPA1B, SLC31A1, PRKCA, PSMB4, CGB5, BAX, NFKB1, HP, CYP1B1, XDH, FADD, SOD1, ENO2, XRCC1, GSTM3, CYCS, HSPA1A, NCKAP1, HAX1, CASP9, PDIA4, CAT, CAMTA1, ERBB2, BSG, DCT, HSPB1, ACVR1C, PLA2G1B, GLRX, NODAL, GSTM1, CANX, VEGFA, PMS1, MAPT, GSR, SST, COPS5, STX2, NFKBIA

Column: oncotarget-08-32228-s003.xlsx-Supplementary_Data_S3-Data_S3_Carboplatin-related_genes_involved_in_hematopoietic_cell_lineage
Caption: strong perturbations in hematopoietic cell lineage, i.e., the development progresses of various blood cells (**Supplementary Data S3**)
Genes (10): CSF3, IL11, TNF, CD44, CSF2, IL6R, KITLG, IL3, EPO, IL6
